Paper: PMC13619593
Gene lists read by software from the paper's tables and supplementary files (Rummagene). Names were converted to human gene symbols, whatever the organism studied; row order is not kept.

Column: SupplementaryFile1.docx-1-Gene
Genes (7): SNAI2, EREG, ZEB2, ICAM1, RAC1, RPL19, ZEB1
